Gene lists read by software from the paper's tables and supplementary files (Rummagene). Names were converted to human gene symbols, whatever the organism studied; row order is not kept.

Genes (533): AASS, ABCA1, ABCA3, ABCB1, ABCB11, ABCB4, ABCC2, ABCC8, ABCD1, ABCD2, ABCD3, ABCD4, ABCG2, ABHD5, ACAA1, ACACA, ACACB, ACAD8, ACAD9, ACADL, ACADM, ACADS, ACADSB, ACADVL, ACAT1, ACAT2, ACBD5, ACE, ACOT8, ACOX1, ACOX2, ACOX3, ACP1, ACP2, ACP5, ACP6, ACSBG1, ACSBG2, ACSF3, ACSL1, ACSL3, ACSL4, ACSL5, ACSL6, ACSM1, ACSM2B, ACSM3, ACY1, ADA, ADIPOQ, ADIPOR2, ADRB3, ADSL, AFP, AGK, AGPAT1, AGPAT2, AGXT, AHCY, AKR1A1, AKR1C2, AKR1D1, AKT1, AKT2, ALAD, ALB, ALDH18A1, ALDH1A1, ALDH2, ALDH3A2, ALDH4A1, ALDH5A1, ALDH6A1, ALDH7A1, ALDH9A1, ALOX12, ALOX15, ALOX15B, ALOX5, AMACR, APOA1, APOA2, APOA5, APOB, APOC3, APOE, APP, AR, ARG1, ARSA, ARV1, ASAH1, ASL, ASPA, ASS1, ATP8B1, AUH, BAAT, BCAT1, BCAT2, BCHE, BCKDHA, BCKDHB, BCL2, BCS1L, BGLAP, BRAF, BRCA1, BTD, C3, CASP3, CASP8, CASR, CAT, CAV1, CBS, CCK, CCL2, CD36, CEL, CES1, CETP, CFTR, CNR1, COMMD1, COMT, COX5A, CP, CPS1, CPT1A, CPT1B, CPT2, CRABP1, CRABP2, CRAT, CRP, CS, CSF2RA, CTH, CTNNB1, CTSD, CUBN, CXCL8, CYB5R3, CYP19A1, CYP1A1, CYP1A2, CYP1B1, CYP26A1, CYP27A1, CYP2A6, CYP2B6, CYP2C19, CYP2C8, CYP2C9, CYP2D6, CYP2E1, CYP2J2, CYP2U1, CYP3A4, CYP3A5, CYP4A11, CYP4F11, CYP4F2, CYP4F3, CYP4V2, CYP7A1, CYP7B1, DAO, DBT, DDC, DECR1, DEGS1, DGAT1, DGAT2, DHFR, DLD, DNAJC19, DPP4, DPYD, ECHS1, EGF, EGFR, EHHADH, ELOVL1, ELOVL2, ELOVL3, ELOVL4, ELOVL5, ELOVL6, ELOVL7, ENPP1, EPHX1, EPHX2, ERBB2, ESR1, ETFA, ETFB, ETFDH, F2, FA2H, FAAH, FAAH2, FABP1, FABP12, FABP2, FABP3, FABP4, FABP5, FABP6, FABP7, FABP9, FADS1, FADS2, FADS3, FADS6, FAH, FAR1, FAR2, FAS, FASN, FAXDC2, FBP1, FDFT1, FFAR1, FFAR2, FFAR3, FFAR4, FGF21, FGFR1, FH, FLAD1, G6PC1, G6PD, GAA, GABBR1, GABRA2, GABRA3, GABRG2, GAD1, GAMT, GAREM2, GATAD1, GATM, GBA1, GCDH, GCG, GCH1, GCK, GFAP, GGT1, GH1, GHRL, GK, GLA, GLDC, GLS, GLUD1, GLUL, GLYCTK, GNE, GOT2, GPBAR1, GPD1, GPT, GRHPR, GSR, GSS, GSTM1, GSTP1, GUSB, HACL1, HADH, HADHA, HADHB, HBB, HCAR2, HCFC1, HFE, HGD, HIBCH, HIF1A, HLCS, HMGCL, HMGCR, HMGCS2, HMOX1, HNF1A, HNF4A, HP, HPD, HPRT1, HSD11B1, HSD17B10, HSD17B4, HSD3B7, IDH2, IFNG, IGF1, IGF2, IGFBP3, IL10, IL1B, IL6, INS, INSR, IRS1, IVD, KCNJ11, KRAS, KYNU, L2HGDH, LCAT, LDHA, LDLR, LEP, LEPR, LIAS, LIPA, LIPC, LIPE, LIPF, LIPG, LMBRD1, LMNA, LPA, LPAR1, LPAR2, LPAR3, LPIN1, LPL, MAPK1, MAPK8, MAT1A, MCCC1, MCCC2, MCEE, MFSD2A, MGLL, MLXIPL, MLYCD, MMAA, MMAB, MMACHC, MMUT, MPO, MT-ATP6, MT-CYB, MT-ND1, MT-ND4, MT-ND5, MT-ND6, MTHFD1, MTHFR, MTOR, MTR, MTTP, MVK, MYC, NAAA, NADK2, NAGS, NAMPT, NDUFS4, NEU1, NFE2L2, NOS3, NPC1, NR1H2, NR1H3, NR1H4, NR1I2, NR1I3, NR3C1, NR3C2, OAT, ODC1, OGDH, OPA3, OTC, PAH, PC, PCCA, PCCB, PCK1, PCK2, PCSK9, PDHA1, PDK4, PDP1, PEX1, PEX10, PEX11B, PEX12, PEX13, PEX14, PEX16, PEX19, PEX2, PEX26, PEX3, PEX5, PEX6, PEX7, PHGDH, PHYH, PIK3CA, PIPOX, PLA2G2A, PLA2G4A, PLA2G6, PLCH2, PLIN2, PLTP, PNLIP, PNPLA2, PNPLA3, PNPLA8, PNPO, POLG, POMC, PON1, POR, PPARA, PPARD, PPARG, PPARGC1A, PPIG, PRDX1, PRKAA1, PRKAA2, PRKAB1, PRKAG2, PRMT7, PRODH, PRPS1, PSAP, PTEN, PTGS1, PTGS2, PTS, PYGM, RARA, RARB, RARG, RARRES2, RBP4, REN, RETN, RRM2B, RXRA, RYR1, SCARB1, SCD, SCP2, SDHA, SDHB, SERPINA1, SERPINE1, SFTPB, SFTPC, SHBG, SIRT1, SLC10A1, SLC10A2, SLC16A1, SLC17A5, SLC19A3, SLC1A1, SLC1A2, SLC1A5, SLC22A5, SLC25A1, SLC25A13, SLC25A15, SLC25A19, SLC25A20, SLC25A4, SLC27A1, SLC27A2, SLC27A3, SLC27A4, SLC27A5, SLC27A6, SLC2A1, SLC2A2, SLC2A4, SLC2A9, SLC34A1, SLC36A1, SLC3A1, SLC3A2, SLC4A1, SLC51B, SLC6A3, SLC7A5, SLC7A7, SLCO1B1, SMPD1, SNCA, SOAT2, SOD1, SREBF1, SREBF2, SST, SUCLA2, SUCLG1, TAFAZZIN, TANGO2, TAT, TF, TFRC, TH, TIMP1, TJP2, TLR4, TNF, TP53, TPK1, TTN, TTR, UCP1, UCP2, UCP3, UGT1A1, UGT1A6, UGT1A8, UGT1A9, UGT2B7, UMPS, VDR, VEGFA, XDH
Column: Supplementary_Data2.xlsx-Sheet1-Table_SI_Original_lists_of_fatty_acid_metabolism-associated_genes_and_the_list_of_intersection_and_union_genes

Genes (157): AADAT, ACAA1, ACAA2, ACADL, ACADM, ACADS, ACADVL, ACAT2, ACO2, ACOT2, ACOT8, ACOX1, ACSL1, ACSL4, ACSL5, ACSM3, ACSS1, ADH1C, ADH7, ADIPOR2, ADSL, ALAD, ALDH1A1, ALDH3A1, ALDH3A2, ALDH9A1, ALDOA, AOC3, APEX1, AQP7, AUH, BCKDHB, BLVRA, BMPR1B, BPHL, CA2, CA4, CA6, CBR1, CBR3, CD1D, CD36, CEL, CIDEA, CPOX, CPT1A, CPT2, CRAT, CRYZ, CYP1A1, CYP4A11, CYP4A22, D2HGDH, DECR1, DHCR24, DLD, DLST, ECH1, ECHS1, ECI1, ECI2, EHHADH, ELOVL5, ENO2, ENO3, EPHX1, ERP29, ETFDH, FABP1, FABP2, FASN, FH, FMO1, G0S2, GABARAPL1, GAD2, GAPDHS, GCDH, GLUL, GPD1, GPD2, GRHPR, GSTZ1, H2AZ1, HADH, HADHB, HAO2, HCCS, HIBCH, HMGCL, HMGCS1, HMGCS2, HPGD, HSD17B10, HSD17B11, HSD17B4, HSD17B7, HSDL2, HSP90AA1, HSPH1, IDH1, IDH3B, IDH3G, IDI1, IL4I1, INMT, KMT5A, LDHA, LGALS1, LTC4S, MAOA, MCEE, MDH1, MDH2, ME1, METAP1, MGLL, MIF, MIX23, MLYCD, NBN, NCAPH2, NSDHL, NTHL1, ODC1, OSTC, PCBD1, PDHA1, PDHB, PPARA, PRDX6, PSME1, PTPRG, PTS, RAP1GDS1, RDH11, RDH16, REEP6, RETSAT, S100A10, SDHA, SDHC, SDHD, SERINC1, SLC22A5, SMS, SUCLA2, SUCLG1, SUCLG2, TDO2, TP53INP2, UBE2L6, UGDH, UROD, UROS, VNN1, YWHAH
Column: Supplementary_Data2.xlsx-Sheet1-Unnamed_1

Genes (92): ABCD1, ABCD2, ACAA1, ACAA2, ACACA, ACACB, ACAD9, ACADL, ACADM, ACADS, ACADSB, ACADVL, ACAT1, ACAT2, ACLY, ACOT1, ACOT2, ACOT4, ACOT7, ACOX1, ACOX3, ACSBG1, ACSBG2, ACSL1, ACSL3, ACSL4, ACSL5, ACSL6, ACSM1, ACSM2A, ACSM2B, ACSM3, ACSM4, ACSS1, ACSS2, ACSS3, ADH1A, ADH1B, ADH1C, ADH4, ADH5, ADH6, ADH7, ALDH1B1, ALDH2, ALDH3A2, ALDH7A1, ALDH9A1, CPT1A, CPT1B, CPT1C, CPT2, CRAT, CROT, CYP4A11, CYP4A22, ECHS1, ECI1, ECI2, EHHADH, ELOVL1, ELOVL2, ELOVL3, ELOVL4, ELOVL5, ELOVL6, ELOVL7, ETFA, ETFB, ETFDH, FASN, GCDH, HACD1, HACD2, HACD3, HACD4, HADH, HADHA, HADHB, HSD17B10, HSD17B12, MCAT, MECR, OLAH, OXSM, PEX11G, PEX13, PEX14, PPT1, PPT2, SLC25A20, TECR
Column: Supplementary_Data2.xlsx-Sheet1-Unnamed_2

Genes (26): ACAA1, ACADL, ACADM, ACADS, ACADVL, ACAT2, ACOX1, ACSL1, ACSL4, ACSL5, ACSM3, ALDH3A2, ALDH9A1, CPT1A, CPT2, CRAT, CYP4A11, ECHS1, EHHADH, ELOVL5, ETFDH, FASN, GCDH, HADH, HADHB, HSD17B10
Column: Supplementary_Data2.xlsx-Sheet1-Unnamed_3

Genes (658): AADAT, AASS, ABCA1, ABCA3, ABCB1, ABCB11, ABCB4, ABCC2, ABCC8, ABCD1, ABCD2, ABCD3, ABCD4, ABCG2, ABHD5, ACAA1, ACAA2, ACACA, ACACB, ACAD8, ACAD9, ACADL, ACADM, ACADS, ACADSB, ACADVL, ACAT1, ACAT2, ACBD5, ACE, ACLY, ACO2, ACOT1, ACOT2, ACOT4, ACOT7, ACOT8, ACOX1, ACOX2, ACOX3, ACP1, ACP2, ACP5, ACP6, ACSBG1, ACSBG2, ACSF3, ACSL1, ACSL3, ACSL4, ACSL5, ACSL6, ACSM1, ACSM2A, ACSM2B, ACSM3, ACSM4, ACSS1, ACSS2, ACSS3, ACY1, ADA, ADH1A, ADH1B, ADH1C, ADH4, ADH5, ADH6, ADH7, ADIPOQ, ADIPOR2, ADRB3, ADSL, AFP, AGK, AGPAT1, AGPAT2, AGXT, AHCY, AKR1A1, AKR1C2, AKR1D1, AKT1, AKT2, ALAD, ALB, ALDH18A1, ALDH1A1, ALDH1B1, ALDH2, ALDH3A1, ALDH3A2, ALDH4A1, ALDH5A1, ALDH6A1, ALDH7A1, ALDH9A1, ALDOA, ALOX12, ALOX15, ALOX15B, ALOX5, AMACR, AOC3, APEX1, APOA1, APOA2, APOA5, APOB, APOC3, APOE, APP, AQP7, AR, ARG1, ARSA, ARV1, ASAH1, ASL, ASPA, ASS1, ATP8B1, AUH, BAAT, BCAT1, BCAT2, BCHE, BCKDHA, BCKDHB, BCL2, BCS1L, BGLAP, BLVRA, BMPR1B, BPHL, BRAF, BRCA1, BTD, C3, CA2, CA4, CA6, CASP3, CASP8, CASR, CAT, CAV1, CBR1, CBR3, CBS, CCK, CCL2, CD1D, CD36, CEL, CES1, CETP, CFTR, CIDEA, CNR1, COMMD1, COMT, COX5A, CP, CPOX, CPS1, CPT1A, CPT1B, CPT1C, CPT2, CRABP1, CRABP2, CRAT, CROT, CRP, CRYZ, CS, CSF2RA, CTH, CTNNB1, CTSD, CUBN, CXCL8, CYB5R3, CYP19A1, CYP1A1, CYP1A2, CYP1B1, CYP26A1, CYP27A1, CYP2A6, CYP2B6, CYP2C19, CYP2C8, CYP2C9, CYP2D6, CYP2E1, CYP2J2, CYP2U1, CYP3A4, CYP3A5, CYP4A11, CYP4A22, CYP4F11, CYP4F2, CYP4F3, CYP4V2, CYP7A1, CYP7B1, D2HGDH, DAO, DBT, DDC, DECR1, DEGS1, DGAT1, DGAT2, DHCR24, DHFR, DLD, DLST, DNAJC19, DPP4, DPYD, ECH1, ECHS1, ECI1, ECI2, EGF, EGFR, EHHADH, ELOVL1, ELOVL2, ELOVL3, ELOVL4, ELOVL5, ELOVL6, ELOVL7, ENO2, ENO3, ENPP1, EPHX1, EPHX2, ERBB2, ERP29, ESR1, ETFA, ETFB, ETFDH, F2, FA2H, FAAH, FAAH2, FABP1, FABP12, FABP2, FABP3, FABP4, FABP5, FABP6, FABP7, FABP9, FADS1, FADS2, FADS3, FADS6, FAH, FAR1, FAR2, FAS, FASN, FAXDC2, FBP1, FDFT1, FFAR1, FFAR2, FFAR3, FFAR4, FGF21, FGFR1, FH, FLAD1, FMO1, G0S2, G6PC1, G6PD, GAA, GABARAPL1, GABBR1, GABRA2, GABRA3, GABRG2, GAD1, GAD2, GAMT, GAPDHS, GAREM2, GATAD1, GATM, GBA1, GCDH, GCG, GCH1, GCK, GFAP, GGT1, GH1, GHRL, GK, GLA, GLDC, GLS, GLUD1, GLUL, GLYCTK, GNE, GOT2, GPBAR1, GPD1, GPD2, GPT, GRHPR, GSR, GSS, GSTM1, GSTP1, GSTZ1, GUSB, H2AZ1, HACD1, HACD2, HACD3, HACD4, HACL1, HADH, HADHA, HADHB, HAO2, HBB, HCAR2, HCCS, HCFC1, HFE, HGD, HIBCH, HIF1A, HLCS, HMGCL, HMGCR, HMGCS1, HMGCS2, HMOX1, HNF1A, HNF4A, HP, HPD, HPGD, HPRT1, HSD11B1, HSD17B10, HSD17B11, HSD17B12, HSD17B4, HSD17B7, HSD3B7, HSDL2, HSP90AA1, HSPH1, IDH1, IDH2, IDH3B, IDH3G, IDI1, IFNG, IGF1, IGF2, IGFBP3, IL10, IL1B, IL4I1, IL6, INMT, INS, INSR, IRS1, IVD, KCNJ11, KMT5A, KRAS, KYNU, L2HGDH, LCAT, LDHA, LDLR, LEP, LEPR, LGALS1, LIAS, LIPA, LIPC, LIPE, LIPF, LIPG, LMBRD1, LMNA, LPA, LPAR1, LPAR2, LPAR3, LPIN1, LPL, LTC4S, MAOA, MAPK1, MAPK8, MAT1A, MCAT, MCCC1, MCCC2, MCEE, MDH1, MDH2, ME1, MECR, METAP1, MFSD2A, MGLL, MIF, MIX23, MLXIPL, MLYCD, MMAA, MMAB, MMACHC, MMUT, MPO, MT-ATP6, MT-CYB, MT-ND1, MT-ND4, MT-ND5, MT-ND6, MTHFD1, MTHFR, MTOR, MTR, MTTP, MVK, MYC, NAAA, NADK2, NAGS, NAMPT, NBN, NCAPH2, NDUFS4, NEU1, NFE2L2, NOS3, NPC1, NR1H2, NR1H3, NR1H4, NR1I2, NR1I3, NR3C1, NR3C2, NSDHL, NTHL1, OAT, ODC1, OGDH, OLAH, OPA3, OSTC, OTC, OXSM, PAH, PC, PCBD1, PCCA, PCCB, PCK1, PCK2, PCSK9, PDHA1, PDHB, PDK4, PDP1, PEX1, PEX10, PEX11B, PEX11G, PEX12, PEX13, PEX14, PEX16, PEX19, PEX2, PEX26, PEX3, PEX5, PEX6, PEX7, PHGDH, PHYH, PIK3CA, PIPOX, PLA2G2A, PLA2G4A, PLA2G6, PLCH2, PLIN2, PLTP, PNLIP, PNPLA2, PNPLA3, PNPLA8, PNPO, POLG, POMC, PON1, POR, PPARA, PPARD, PPARG, PPARGC1A, PPIG, PPT1, PPT2, PRDX1, PRDX6, PRKAA1, PRKAA2, PRKAB1, PRKAG2, PRMT7, PRODH, PRPS1, PSAP, PSME1, PTEN, PTGS1, PTGS2, PTPRG, PTS, PYGM, RAP1GDS1, RARA, RARB, RARG, RARRES2, RBP4, RDH11, RDH16, REEP6, REN, RETN, RETSAT, RRM2B, RXRA, RYR1, S100A10, SCARB1, SCD, SCP2, SDHA, SDHB, SDHC, SDHD, SERINC1, SERPINA1, SERPINE1, SFTPB, SFTPC, SHBG, SIRT1, SLC10A1, SLC10A2, SLC16A1, SLC17A5, SLC19A3, SLC1A1, SLC1A2, SLC1A5, SLC22A5, SLC25A1, SLC25A13, SLC25A15, SLC25A19, SLC25A20, SLC25A4, SLC27A1, SLC27A2, SLC27A3, SLC27A4, SLC27A5, SLC27A6, SLC2A1, SLC2A2, SLC2A4, SLC2A9, SLC34A1, SLC36A1, SLC3A1, SLC3A2, SLC4A1, SLC51B, SLC6A3, SLC7A5, SLC7A7, SLCO1B1, SMPD1, SMS, SNCA, SOAT2, SOD1, SREBF1, SREBF2, SST, SUCLA2, SUCLG1, SUCLG2, TAFAZZIN, TANGO2, TAT, TDO2, TECR, TF, TFRC, TH, TIMP1, TJP2, TLR4, TNF, TP53, TP53INP2, TPK1, TTN, TTR, UBE2L6, UCP1, UCP2, UCP3, UGDH, UGT1A1, UGT1A6, UGT1A8, UGT1A9, UGT2B7, UMPS, UROD, UROS, VDR, VEGFA, VNN1, XDH, YWHAH
Column: Supplementary_Data2.xlsx-Sheet1-Unnamed_4

Paper: PMC11795235
